Paper: PMC11144418
Source: Rummagene, which extracts columns of genes from supplementary tables. Genes are given as human symbols even where the study used another organism, and not in the table's order.

Column: pgpm-17-289.nxml-Table_2-Gene
Genes (447): ABCC5 ABTB1 ACAP3 ADAMTS2 ADCK5 ADCY2 ADCYAP1R1 ADGRB2 ADGRG7 ADRA1D AGPAT2 AHDC1 AKAP3 AKR7A2 ALDH9A1 ALKBH6 ALKBH7 ALKBH8 ANKRD34A ANKRD39 ANTXR1 ANXA6 AP1S3 AP2B1 APBB1 APPBP2 AQP5 ARF6 ARFRP1 ARHGAP26 ARHGEF17 ARL4C ARL4D ARMC9 ARX ASPHD1 ASPHD2 ASRGL1 ATG4D ATM ATP13A2 ATP1A3 ATP6V0A1 B4GALNT1 B4GALT7 BAIAP2 BAX BCAS4 BCR BOLA3 BRAT1 BRINP2 BSCL2 BSG BTBD2 C1QTNF4 C1orf115 C2CD2L C2orf15 CALY CAMK1 CAMK1G CAMKK2 CAMSAP3 CAPN1 CAPN10 CAPNS1 CCDC24 CCDC92 CCL26 CCNT1 CDC42BPB CDH4 CDH7 CDIPT CDK10 CDK5 CELF4 CEND1 CERT1 CFAP74 CHAMP1 CHRM1 CHRM3 CHRNA6 CKB CLASP1 CLBA1 CLN8 CLOCK CLSTN3 CNIH2 COASY COL23A1 CORO1A CPLANE2 CRHR1 CRYBB2 CSPG5 CUL4B CX3CL1 CXXC4 CYB561D1 CYC1 DAPK3 DCAF11 DDX46 DENND6B DEPDC5 DERA DGAT1 DHRS12 DIRAS1 DLG4 DLX5 DNAAF10 DNAJC14 DOC2A DOLK DPF1 DPM2 DPM3 DVL1 DZIP3 ECHDC2 EDN2 EFCC1 EGFL7 EHBP1L1 EPCAM ESS2 ETV6 EVI5L EXOC3 EXTL1 EXTL3 FAABTP FAAP100 FABP3 FAM234A FARSA FBXL15 FLOT2 FNTA FOXJ2 FRAT2 FSAF1 FSD1 FXYD6 GABRA2 GABRB3 GALNT17 GCSH GDF15 GGA2 GGT6 GIMAP1 GIMAP4 GIT1 GLB1L GLDC GNA11 GNAO1 GNG3 GPS1 GRIA3 GRN H1-10 HAS2 HBD HDHD3 HERPUD2 HES4 HOXA9 HRAS HRH3 HSD17B14 HSPE1 HTR2A HTT HYOU1 IARS2 IFT122 IGSF21 IL12RB2 IL34 ING4 INHBE INTS1 INTS11 INTS5 ITGBL1 KATNAL2 KCNC1 KCNN1 KCTD17 KDM1B KIAA1328 KIFC3 KLC2 KLHDC8A KLHDC8B KLHL22 KRT73 LINGO1 LIPG LMAN2 LMNB1 LRRC4B LRRC75B LRRIQ1 LTBP3 LY6E LY6H MADD MAEL MAF1 MAGEB10 MAN2C1 MAP2K5 MAP2K6 MAPKBP1 MAPT MARCKS MAST4 MBD3 MC5R MCAT MEGF8 MEN1 MESP1 MFSD2A MICAL2 MIDN MIEF2 MIER1 MLXIPL MNDA MPG MRPL12 MRPL23 MRPL28 MRPS12 MTHFS MYL6B MYLK NAA11 NAT14 NCAN NCLN NCS1 NDUFS4 NDUFV1 NECTIN3 NFRKB NGB NKD1 NPPA NRSN2 NTSR1 NUDT13 NUDT18 NUGGC NUMBL NUP62 NUTF2 NXN P3H3 PACS1 PALD1 PALM PCLO PCMTD1 PDE2A PDE4C PDE8B PFKL PGLS PHAX PHPT1 PHYH PHYHIP PIANP PIP5K1C PLA2G15 PLCG1 PLD3 PLEKHJ1 PLTP PNPLA2 POLR1E POLR3H PON2 PPARD PPCDC PPP2R3C PRDM15 PRDM2 PRELID1 PRKAR1B PRKCSH PRR4 PRR7 PSG9 PTGES2 PTMS PTPA PTPN5 PWWP2B R3HDM4 RAB26 RAB9B RABAC1 RBFOX2 RDH13 RFLNA RHBDD2 RHBDL1 RHOBTB2 RHOT2 RHPN1 RIF1 RIPOR1 RITA1 RND1 RNF216 RNPS1 ROCK2 RPS6KB2 RPUSD1 RRP9 SAE1 SBF1 SCAF1 SCN3B SDC3 SEC14L2 SEMA6B SEZ6 SFMBT1 SGF29 SH2D3C SHC3 SHE SIL1 SIRT7 SLC12A8 SLC1A2 SLC1A6 SLC25A22 SLC25A23 SLC25A42 SLC2A6 SLC35E1 SLC3A2 SLC4A3 SLC61A1 SLC9C1 SMPD1 SMURF2 SNAPC1 SNRPA SNW1 SPATA32 SPATC1L ST3GAL2 ST8SIA5 STARD10 STARD3 STOML1 STUB1 STX10 SULT1A1 SV2A SYT17 SYT6 SYT7 SYT8 TARS2 TAS2R7 TATDN1 TCEAL5 TCP11L1 TENT4B TEP1 THAP4 THAP7 THG1L THRA TIMM44 TIPE1 TLR9 TMEM121B TMEM132A TMEM132D TMEM141 TMEM161A TMEM175 TMEM177 TMEM184B TMEM240 TMEM268 TMEM59L TMEM82 TMUB2 TNFRSF14 TOMM34 TOP3B TOP6BL TP53I11 TPRA1 TRAF1 TRIB2 TRRAP TSLIG3C TSPAN17 TSSC4 TTC16 TTC29 TTLL1 TXNRD2 UBAC2 UBB UBE2J2 UBE2M UBXN6 ULK1 USP13 USP20 USP48 USP5 WDCP WDR6 WNT5B XKR4 YIPF5 ZBTB38 ZBTB45 ZFTRAF1 ZMYND12 ZNF264 ZNF319 ZNF454 ZNF560 ZNF641 ZNRF2 ZSCAN21
